Paper: PMC9623301
Gene lists read by software from the paper's tables and supplementary files (Rummagene). Names were converted to human gene symbols, whatever the organism studied; row order is not kept.

Column: Table4.XLSX-Sheet1-Unnamed_22
Caption: Click here for additional data file
Genes (14): A2ML1 CHI3L1 COLGALT2 FGD2 GADD45G GPR132 IL20RA IL27RA NR1H3 PRKG1 RGS10 SOX4 SRD5A2 SYTL3

Column: Table1.XLSX-Sheet1-Unnamed_23
Caption: Click here for additional data file
Genes (650): A2ML1 AASDH ABCC1 ABCC5 ACBD3 ACO2 ACOX3 ACTA2 ACVR2B ADAMTS17 ADAMTS9 ADAMTSL3 ADAP2 ADARB1 ADCK5 ADCY6 ADORA3 ADPRM AEBP1 AGGF1 AGPAT5 AHNAK AK2 AK6 AMMECR1L ANAPC4 ANGEL1 ANGPT1 ANKS1A ANO1 ANO8 APEH ARAP1 ARB2A ARFGAP2 ARHGAP26 ARHGAP39 ARHGEF28 ARL4A ARL6IP5 ARMC10 ARRDC4 ARSJ ASB6 ASCL2 ASH1L ATOH8 ATP6V1E2 ATP6V1G1 ATP8B1 AZI2 B3GLCT B3GNT4 BACE1 BBS1 BCL2L13 BMP2K BMS1 BOD1L1 BOP1 BPHL BSG C2CD4D CACNA1A CAPN15 CAST CBARP CBFA2T3 CBX5 CCAR1 CCDC152 CCDC167 CCDC68 CCDC93 CCM2L CD276 CDADC1 CDC26 CDC42EP2 CDC42EP3 CDC45 CDC5L CDH11 CDK13 CDK19 CEBPD CEBPG CENPI CEP43 CEP85L CEP95 CFAP206 CHD2 CHD8 CHI3L1 CHMP6 CHPF CHST15 CIZ1 CLEC14A CLEC1A CLN5 CLPTM1L CLPX CLTC CLYBL CNNM2 CNP CNTN1 COG4 COL16A1 COL6A5 COLGALT2 COMMD6 COPS5 CORO1C CPD CPO CPSF1 CRB3 CRKL CRNKL1 CRTC1 CRYBA1 CRYZL1 CTDSPL CTU1 CWC22 CXADR DAB2IP DAD1 DCLRE1B DCTPP1 DDX19A DDX51 DDX55 DENND1C DENND6A DEPDC5 DHDDS DHX32 DIABLO DIS3L DISP1 DLX3 DNAAF2 DNAAF3 DNAAF5 DNAJB1 DNAJC28 DNM1L DOC2A DOCK7 DONSON DSE DST DTNBP1 DTWD1 DYRK2 DYRK3 EID1 EID3 EIF5B ELAVL1 ELF3 ELP3 EMC1 EMC6 EMC7 EME1 ENDOV ENTPD7 ENY2 EPHA4 EPM2AIP1 EPS15 ERCC4 ERLIN1 EVI2B EXOC4 EXT2 EYA3 EZR F2RL1 F5 FAAP20 FADD FADS1 FAIM FAM110B FAM163A FAM167B FBLN2 FBXL4 FBXW4 FEM1B FGD2 FKBPL FLNB FLRT2 FNDC10 FOSL2 FOXJ1 FOXP1 FOXRED1 FRYL FUBP1 FUCA2 FUT7 FYCO1 GADD45G GALNT16 GAS1 GAS7 GDPGP1 GEMIN5 GEMIN7 GGA1 GIT2 GJC1 GLE1 GNA12 GPANK1 GPR132 GPR157 GPR161 GPR27 GPR65 GPRC5C GRK3 GRK5 GTF2H1 GTF2H4 GTF3C5 HACD2 HAS3 HAUS4 HCAR2 HEATR4 HERC4 HIPK2 HJURP HLX HMGB3 HOXC6 HPS6 HSD17B10 HSPD1 HTATSF1 IBA57 ID3 IFT43 IGBP1 IGF1R IKBKB IL15 IL16 IL20RA IL27RA ILF3 INKA2 INO80E INSR IPMK IRAK4 IRGQ IRX2 ITGAX JRKL KAT5 KCNB1 KCNK6 KIF13B KIF16B KIF3C KLF16 KLHL26 KLHL5 KNOP1 KPNA1 KRABD2 KRI1 LCMT2 LDLRAD1 LDLRAD4 LDOC1 LGI4 LIMK2 LIMS2 LPAR1 LPAR6 LRCH3 LRFN3 LRFN4 LRIG3 LRRC14 LRRC42 LRRC4C LRRC57 LRRC59 LRRC8D LRRFIP1 LRRFIP2 LSM6 LYPLA1 LYPLA2 MAGI1 MAL2 MAMSTR MAP2K7 MAP3K12 MAP7 MAPKAPK2 MAPKBP1 MARK4 MAST2 MBTPS1 MCM4 MED18 MED31 MED9 MEIS2 MET METAP1 METRNL METTL16 MFSD1 MID1IP1 MIDN MIMS1 MKKS MLH1 MMAB MMD MMP27 MMS19 MPDU1 MPV17 MPZL3 MRM2 MRPL16 MRPL17 MRPL45 MRPS25 MRTFA MSH6 MSS51 MTIF2 MTMR12 MYCBP2 N4BP2L1 N4BP3 NAGA NAPEPLD NCKAP5L NCOA1 NDRG2 NEDD4L NF1 NFS1 NHLRC1 NIPSNAP1 NISCH NKPD1 NMT2 NR1D1 NR1H3 NR2F1 NR2F2 NSD2 NUAK1 NUAK2 NUDT19 NUFIP2 NUP50 NUS1 OAT OGDH OGFRL1 OLFML2B OLFML3 OPHN1 ORC6 OSBPL11 OSBPL6 OSMR OXSM PAAF1 PAFAH1B1 PALM2AKAP2 PALM3 PAQR3 PC PCBD2 PCBP2 PCED1B PCNX1 PDCD2 PDCD6IP PDIA4 PET117 PEX2 PFDN2 PGM2 PIEZO2 PIGM PIH1D2 PIK3C3 PITPNB PKNOX1 PLA2G4A PLAA PLEKHA3 PLEKHG1 PLN PLPPR3 PMAIP1 POLD3 POLR1B POLR2D POLR3H PPIG PPP1R12B PPP1R16A PPP1R3B PPP1R3E PPP2R2A PPP2R2C PPP2R3C PPP2R5E PPP4R1 PPP6C PRCP PRDM2 PRDM4 PRKAB2 PRKCQ PRKG1 PROM1 PRPF38B PRR22 PRRC1 PRRC2B PRXL2A PSEN1 PSMA4 PSMA5 PSMF1 PTBP1 PTDSS1 PTRH2 PUS7L PWP2 QPRT RAB15 RAB40B RAB9A RAC1 RAPGEF1 RB1 RBAK RBFOX2 RBM12B RBM17 RBM26 RBM4 RBM8A RBPJ RBSN RCL1 RDX REM2 RGR RGS10 RHOBTB2 RHOH RIBC1 RIF1 RILPL1 RIPK3 RMDN3 RMND5B RNASEH2C RNF217 ROMO1 RPL7L1 RPP40 RPS6KC1 RPUSD1 RRAGC RUVBL1 SARAF SCAF11 SCAF8 SCARF1 SCN3B SCYL3 SEC23A SEC24A SEC62 SEMA4C SEMA4D SEMA6B SEPHS2 SETBP1 SF3A3 SFMBT1 SH3RF3 SHANK2 SHC4 SIK1 SIK3 SLC15A4 SLC22A23 SLC22A4 SLC25A27 SLC25A43 SLC28A3 SLC2A8 SLC30A7 SLC39A11 SLC45A4 SLC5A5 SLC67A2 SLC9A6 SLCO3A1 SMC4 SMIM15 SMOC1 SMPDL3B SMURF2 SNU13 SON SOX15 SOX4 SPECC1L SPEN SPRTN SPSB1 SRD5A2 SRD5A3 SREK1IP1 SRGAP2 SRSF9 STBD1 STMN4 STX17 SWT1 SYNE1 SYTL3 TAF9 TAL1 TANGO6 TAOK2 TBC1D10A TBC1D30 TCF19 TEAD1 TEC TESK2 TET3 TGIF1 THOC7 THRA TICAM1 TIGD2 TIMM9 TJAP1 TLE4 TLK2 TLR5 TM4SF1 TMCC2 TMEM106C TMEM131L TMEM170A TMEM238 TMEM44 TMEM87B TMOD1 TNFRSF19 TNK1 TOMM20L TPGS2 TPST1 TRADD TRAF3 TRAPPC6B TRIB2 TRIM21 TRIM6 TRMT44 TSLIG1 TSTD2 TTC8 TUBD1 TULP3 TXNRD1 UBAP2 UBLCP1 UROD USP14 USP31 USP39 USP40 USP48 USP7 VLDLR VMA12 VWA8 VWCE WBP4 WDR45 WDR7 WRAP53 XG XRCC2 XYLT2 YAE1 YEATS4 YPEL2 YTHDF2 ZAR1 ZBTB32 ZBTB40 ZBTB45 ZBTB7A ZC3H7B ZCCHC2 ZEB2 ZFHX3 ZFP36L1 ZKSCAN2 ZKSCAN8 ZMYM5 ZNF174 ZNF180 ZNF263 ZNF316 ZNF318 ZNF322 ZNF503 ZNF518A ZNF572 ZNF593 ZNF598 ZNF605 ZNF691 ZNF783 ZNF830

Column: Table5.XLSX-Sheet1-Unnamed_1
Caption: Click here for additional data file
Genes (29): ACTB ALOX5AP ANP32A CD8B CD93 CNPY3 FGD3 FIGNL1 HCK ISG15 ISG20 ITM2C KIAA1549 MALT1 MPPE1 PFDN4 PLTP POLR2F PTMA RGS1 SLA2 SLC27A1 TBC1D10C TBX21 TIPE2 TMSB4X TNFRSF21 TUBB VEGFC
